Paper: PMC10088219
Source: Rummagene, which extracts columns of genes from supplementary tables. Genes are given as human symbols even where the study used another organism, and not in the table's order.

Column: 12863_2023_1121_MOESM2_ESM.xlsx-Betweenness-30-Unnamed_1
Caption: DEmRNAs in each algorithm were screened according to the “Score” (Fig. 3B-G and Table S**2**)  Additional file 2: Table S2. screening ofmulticentric DEmRNAs
Genes (30): NCAM1, SYP, ERBB4, SLC1A2, GRIN1, GRM3, ANK2, CDKN2A, GRIA2, GAD1, KCNJ10, CACNA1A, SLC6A3, IL10, CACNA1S, GDNF, SPARCL1, PTPRD, IL6, NRXN1, AQP4, LOX, SLC17A7, PLP1, CAMK2A, CXCR4, SST, GABRG2, VEGFA, SNCB

Column: 12863_2023_1121_MOESM2_ESM.xlsx-Degree-30-Unnamed_1
Caption: DEmRNAs in each algorithm were screened according to the “Score” (Fig. 3B-G and Table S**2**)  Additional file 2: Table S2. screening ofmulticentric DEmRNAs
Genes (30): LOX, COL1A2, COL1A1, KCNQ2, GABRA1, SNCB, NCAM1, KCNJ10, CCN2, IL10, IL6, VEGFA, SLC17A7, KDR, GAD1, CPLX2, CAMK2A, SLC1A2, TIMP1, COL3A1, CTLA4, GRIA2, GRIN1, NRXN1, SYP, AQP4, CACNA1B, GABRG2, HPCA, CACNA1A

Column: 12863_2023_1121_MOESM2_ESM.xlsx-Stress-30-Unnamed_1
Caption: DEmRNAs in each algorithm were screened according to the “Score” (Fig. 3B-G and Table S**2**)  Additional file 2: Table S2. screening ofmulticentric DEmRNAs
Genes (30): IL10, GAD1, KCNJ10, IL6, PLP1, LOX, SYP, S100B, NCAM1, SLC1A2, KCNQ2, TIMP1, SLC17A7, NRXN1, GDNF, CXCR4, CTLA4, ERBB4, GRIN1, AQP4, CDKN2A, SNCB, SST, CAMK2A, CACNA1A, VEGFA, GABRG2, ITGA2, GABRA1, GRIA2

Column: 12863_2023_1121_MOESM2_ESM.xlsx-MNC-30-Unnamed_1
Caption: DEmRNAs in each algorithm were screened according to the “Score” (Fig. 3B-G and Table S**2**)  Additional file 2: Table S2. screening ofmulticentric DEmRNAs
Genes (30): CACNA1A, SLC1A2, NRXN1, IL10, TIMP1, KDR, AQP4, KCNJ10, SYP, SNCB, NCAM1, IL6, VEGFA, GRIN1, CPLX2, LOX, CACNA1B, HPCA, GABRA1, GRIA2, CTLA4, CCN2, KCNQ2, COL3A1, CAMK2A, POSTN, COL1A1, GABRG2, SLC17A7, COL1A2

Column: 12863_2023_1121_MOESM2_ESM.xlsx-MCC-30-Unnamed_1
Caption: DEmRNAs in each algorithm were screened according to the “Score” (Fig. 3B-G and Table S**2**)  Additional file 2: Table S2. screening ofmulticentric DEmRNAs
Genes (30): GABRG2, GAD1, CCN2, CAMK2A, CACNA1B, TIMP1, VEGFA, COL3A1, NRXN1, THBS2, LOX, SLC1A2, COL1A1, GRIN1, GRIA4, SYP, GRIA2, COL4A2, POSTN, SERPINH1, GRM3, SPARC, SLC17A7, COL5A1, RIMS1, COL1A2, IL6, CPLX2, VCAN, GABRA1

Column: 12863_2023_1121_MOESM2_ESM.xlsx-EPC-30-Unnamed_1
Caption: DEmRNAs in each algorithm were screened according to the “Score” (Fig. 3B-G and Table S**2**)  Additional file 2: Table S2. screening ofmulticentric DEmRNAs
Genes (30): SYP, NCAM1, NRXN1, HPCA, SNCB, CXCR4, GABRA1, GRIN1, CACNA1B, GABRG2, SLC1A2, CACNA1A, SLC17A7, PLP1, GRIA2, LOX, IL10, VEGFA, GAD1, SNAP91, COL1A2, DLG2, AQP4, TIMP1, IL6, COL1A1, CAMK2A, GRIA4, KCNQ2, CPLX2

Column: 12863_2023_1121_MOESM2_ESM.xlsx-Common_gene-Name
Caption: DEmRNAs in each algorithm were screened according to the “Score” (Fig. 3B-G and Table S**2**)  Additional file 2: Table S2. screening ofmulticentric DEmRNAs
Genes (55): KCNJ10, SLC6A3, SYP, CDKN2A, GDNF, COL4A2, GAD1, ITGA2, PLP1, COL1A2, CTLA4, DLG2, SPARCL1, COL5A1, IL6, VCAN, TIMP1, CCN2, SLC1A2, CXCR4, GRIN1, GRIA4, KDR, ERBB4, GABRG2, IL10, CPLX2, PTPRD, CAMK2A, GRM3, S100B, GABRA1, CACNA1B, COL1A1, HPCA, SPARC, CACNA1A, NRXN1, THBS2, KCNQ2, GRIA2, AQP4, SLC17A7, VEGFA, POSTN, RIMS1, COL3A1, SST, SERPINH1, LOX, SNAP91, SNCB, NCAM1, ANK2, CACNA1S
